Gene lists read by software from the paper's tables and supplementary files (Rummagene). Names were converted to human gene symbols, whatever the organism studied; row order is not kept.

Genes (281): PSMC1 RPL38 UTP11 SEPTIN4 GATB RPL34 PHB1 RPS26 KPNB1 SF3B3 RPAP2 CHAF1A COPB1 EXOC5 RPS15 MED14 SNRPF RAN GET1 PSMB7 CWC22 DMAP1 ANAPC1 GATA6 CCT4 KIF5B DIAPH1 SNU13 PSMD8 DDX55 CCT7 RPL24 SMC4 UTP18 RPP30 PSMA5 RPLP1 SF3A3 RPS5 SIRT1 ERGIC2 PRDX2 TAF13 CREB5 SNRPA1 RSL24D1 PSMA1 FCF1 PHF3 RPL23 RPL37 CNOT3 RBBP6 EIF3M RPL7 RBM8A BIN3 PSMC2 PSMD6 PSMC5 ZNF593 SHQ1 ALDH4A1 TIPIN PRPF8 RPS19 NUP107 NFYB GUF1 PANK4 DDX31 SNW1 CHEK1 TRNAU1AP EIF3I UCHL5 KLF12 PCF11 CDC73 POLE2 RPS6 POLR2C CDC27 RPL11 LCMT2 NUP205 NOP2 CPSF2 CCNP PSMB4 CHMP3 RPL18A DNAJA3 PSMC3 RPL8 ECPAS RPL7A RTF2 LTV1 RPF2 SF3B1 LDHAL6B WDR12 UBE2K RPF1 XPC NCOR1 ADAM17 BSDC1 SETD2 MAPK7 PSMB2 TPR PPP4C HSD17B2 NUF2 DTL RPS16 ATP1A2 EIF3D POLR2D RPL35A MRPS7 POLE EIF3A PPP1R7 SNRPD3 PSMD11 PSMC4 EFTUD2 RPS20 PNPO CCT8L2 SNRPD2 PSMB3 SUPT5H RPL6 NDC80 CAMK1 RPA1 PSMA6 NOP14 TOPBP1 BCCIP RPL4 RPL13A POLR2L TIMELESS CDC6 PSMB1 ORC1 WRN NHP2 NARS2 TLCD4 GNPNAT1 MRI1 TIMM22 DDX56 XPA PRC1 DCP1B GPATCH1 CDC20 SF3A1 PSMD14 CUL1 SNRPD1 ATAD5 PPAT ESPL1 CHMP7 SMARCA4 GBF1 NSA2 HSPA14 CCT3 PCNA ATG12 MLH1 XPO1 WDR43 UQCRH PDHB DDB1 PSMD13 MKLN1 EIF3G PRPF38A RPS3A PSMD2 NPEPPS XPO5 GTF2B THOC3 NEK10 PITHD1 RPL27 ASCC3 MRPS5 RPL31 MFAP1 UCKL1 SSRP1 PDCD11 COPA BUD13 RPS8 RPS12 RPS27A EIF4A3 UBE3B PSMA3 COPB2 TBCB SF3B2 ANAPC10 SLU7 ARCN1 RPL23A DENND4A RPS3 RBM34 RPS7 RPL30 NUCLEOLIN BUD31 TSR2 RPLP0 EIF3E GLUL SF3B4 NBR1 RINT1 RPL32 RRM1 CKAP5 EMC2 EIF2B1 RPL5 TMED10 DHX8 SMARCAD1 SOD1 CDC5L RPS11 TENT4A GATA1 PSMC6 POLR1B SQOR KIF22 PSMD3 FBH1 RPL18 UFD1 PSMD7 LTA4H PIGZ METTL18 EIF3F KIF11 RPL21 PRMT5 EXOSC4 POLR2E NUTF2 PPIH POLA1 DUSP12 PSMD4 CCT2 DNTTIP2 TSEN34 PLRG1 SRRT RPS24 EIF5 RPS17 CDC45 RPL37A
Column: rsob130053-s8.xlsx-A_521_human_cell_cycle_genes-Human_orthologue_s
Caption: Table S11

Paper: PMC3866870
